Gene lists read by software from the paper's tables and supplementary files (Rummagene). Names were converted to human gene symbols, whatever the organism studied; row order is not kept.

Genes (90): ADGRE5, ADM, ANGPT2, ANGPTL4, ANXA1, APP, BTLA, C3, C5, CADM1, CCL14, CCL15, CCL16, CCL20, CCL3, CCL3L3, CCL5, CD46, CD69, CD99, CDH2, CDH5, CLEC2B, CLEC2D, COL1A1, COL1A2, COL4A1, COL4A2, COL6A1, COL6A2, COL6A3, CSF1, CXCL10, CXCL12, DLL4, EFNA1, EFNB1, EFNB2, ESAM, F2, FN1, GAS6, GDF15, GZMA, HLA-DMA, HLA-DMB, HLA-DOA, HLA-DOB, HLA-DPA1, HLA-DPB1, HLA-DQA1, HLA-DQA2, HLA-DQB1, HLA-DRA, HLA-DRB1, HLA-DRB5, ICAM1, ICOSLG, IL16, ITGB2, JAG1, JAM2, LAMA4, LAMB2, LAMC1, LGALS9, MDK, MIF, MPZL1, NAMPT, PDGFA, PDGFD, PECAM1, PGF, PLG, PROS1, PTN, PTPRC, PTPRM, SELL, SELPLG, SEMA7A, SPP1, THBS1, THBS2, THY1, TNF, TNFSF13B, VEGFA, VTN
Column: DataSheet_1.xlsx-Sheet1-ligand

Genes (63): AXL, C3AR1, C5AR1, CADM1, CALCRL, CCR1, CCR6, CD34, CD36, CD4, CD44, CD47, CD55, CD74, CD99, CDH11, CDH2, CDH5, CSF1R, CXCR3, CXCR4, EPHA4, ESAM, F2R, FLT1, FPR1, HAVCR2, ICAM1, ICAM2, ICOS, INSR, JAG1, JAM2, KDR, KLRB1, LRP1, MERTK, MPZL1, MRC1, NOTCH3, NOTCH4, NUCLEOLIN, PDGFRB, PECAM1, PILRA, PODXL, PTPRC, PTPRM, SDC1, SDC2, SDC3, SDC4, SELL, SPN, TEK, TGFBR2, TNFRSF13B, TNFRSF13C, TNFRSF14, TNFRSF17, TNFRSF1A, TNFRSF1B, VCAM1
Column: DataSheet_1.xlsx-Sheet1-receptor

Genes (32): ADGRE5, APP, BTLA, CALCR, CD46, CD99, CDH5, CHDH, CRYGC, ESAM, F11R, FN1, ICOS, IL16, ITGB2, MIF, MPZ, NAMPT, PECAM1, PROS1, PTN, PTPRC, PTPRM, SELL, SELPLG, SPP1, THBS1, THY1, TNF, TNFSF13B, VEGFA, VTN
Column: DataSheet_1.xlsx-Sheet1-pathway_name

Genes (271): ABAT, ABCB11, ABCG5, ABCG8, ACADL, ACADM, ACP5, ACSL1, ACSL5, ACSM2B, ACSM3, ACSM5, ADAM8, ADAMDEC1, ADGRG1, AGRN, ALAD, ALAS1, ALDH1L1, APOBEC3C, APOBEC3G, AR, ARHGAP4, ARL14, ARPC2, ASPHD1, ATP2A3, AVPR1A, B3GALT4, B3GNT8, B9D2, BAK1, BCL2A1, BICDL1, C8A, CA9, CAPG, CARD11, CCDC88B, CCL16, CCR5, CD2, CD27, CD3D, CD3E, CD48, CD5, CD52, CD6, CDCP1, CFHR5, CFL2, CHST10, COBLL1, COMMD8, CPNE7, CPT2, CRACR2B, CREB3L1, CRMP1, CSF2RA, CSF2RB, CTH, CTNND2, CTSC, CUX2, CXCL9, CXCR3, CYCS, CYP8B1, CYTIP, DCXR, DDR1, DEF6, DEPDC7, DGUOK, DNAJC10, DUSP2, ECHDC2, ECHDC3, ECM2, EFHD1, ELMO3, EMILIN2, EPHX2, EPS8L1, ERLN, EVC, FA2H, FAM241B, FCHO1, FDCSP, FGD3, FITM1, FUNDC1, FXYD2, GADD45A, GAL3ST1, GAS2, GFRA1, GLYAT, GLYCTK, GMIP, GRAMD1B, H2AC25, HADH, HAGH, HAO2, HAPLN3, HID1, HLA-DOA, HLA-DQB1, HPR, HSH2D, IDNK, IGF1R, IKBIP, IL18, IL18BP, IL27, IL2RG, IL4I1, IL7R, INSIG1, IRF1, ITGB4, KCNF1, KDM8, KLF9, KRTCAP3, LAMC2, LAMP3, LCK, LCP1, LGALS3BP, LGALS9, LIF, LINGO1, LOXL4, LPAR2, LPCAT4, LRRC3, LTB, LY6E, MAP4K1, MED10, MEGF8, MFAP3L, MFNG, MFSD2A, MICALL2, MKKS, MST1R, MTHFD2, MTX2, MZB1, NMB, NR1I3, NUGGC, NXN, P3H3, PCK1, PDCL3, PDK4, PDSS1, PGM1, PHF21A, PIP4P2, PKP3, PLA2G2D, PLA2G7, PLAUR, PLEKHB1, PLPP2, POSTN, PPIC, PPP1R3G, PPP5C, PRKD2, PRKX, PRSS22, PSMG3, PTGR1, PTHLH, PTPN7, RAB34, RAB3D, RABEP2, RAC3, RALB, RAP1GAP2, RASAL1, RDH16, RGS19, RGS2, RNF145, S1PR4, SAA2, SAA2-SAA4, SCP2, SEC14L2, SEL1L3, SELL, SEPTIN4, SH2D2A, SH2D3A, SH3BGRL3, SH3YL1, SHKBP1, SIRPG, SIT1, SLAMF8, SLC12A2, SLC12A8, SLC13A5, SLC16A1, SLC16A13, SLC25A20, SLC39A14, SLC39A6, SLC4A3, SLC6A13, SMOX, SMYD5, SNRPN, SOD1, SORL1, SOX12, SOX4, SPATS2L, SPIB, SPINT1, SPOCK2, STARD3NL, STK17A, STX18, SULF2, SULT1B1, SULT2A1, SYT13, TAFA5, TAP2, TBC1D10C, TES, TESC, TFCP2, TFF1, TGFA, TGFB1, THRSP, TLCD4, TMC6, TMED3, TMEM147, TMEM156, TMEM185B, TMSB10, TNFAIP6, TNFRSF18, TNFSF13B, TOX, TSKU, UGT1A3, UGT3A1, UNC13D, VASP, VSIG1, WIPF1, WNT7B, ZNF579, ZNF875
Column: DataSheet_3.xlsx-tcga_sig_fit-ID

Paper: PMC10808667
